Paper: PMC8100583
Source: Rummagene, which extracts columns of genes from supplementary tables. Genes are given as human symbols even where the study used another organism, and not in the table's order.

Column: datasheet1.docx-0-Gene_Symbol
Caption: Click here for additional data file
Genes (7): TWIST1, ZEB1, BCL2, F2RL1, SNAI1, BAX, SNAI2
